Paper: PMC9473488
Source: Rummagene, which extracts columns of genes from supplementary tables. Genes are given as human symbols even where the study used another organism, and not in the table's order.

Column: CTM2-12-e1023.nxml--Unnamed_0
Caption: 15 showed an overexpression in the preterm group compared to the term group (Table **3**)  Prevalence of significantly expressed human genes in women who delivered preterm and at termHuman genesAKR1C2HOXB13PRSS30PMT1LIGFL1KLK2MT1MTGM4TNIP3AC107016.1KLK3TPM1MT1FAC008065.1AC006262.3HLA‐DQB1MT1A
Genes (11): AKR1C2 HOXB13 IGFL1 KLK2 KLK3 MT1A MT1F MT1M TGM4 TNIP3 TPM1
